Paper: PMC3643980
Gene lists read by software from the paper's tables and supplementary files (Rummagene). Names were converted to human gene symbols, whatever the organism studied; row order is not kept.

Column: v1.xml-Table_2-Symbol
Genes (31): FXN LRP2 SLC40A1 SLC46A1 SMAD4 MELTF HMOX2 ACO1 FRRS1 TFR2 TFRC FTH1 SLC11A2 TF LTF CYB561 ALAS2 HJV LRP1 HFE CYBRD1 STAT3 IL6 STEAP3 HEPH CP FTL IREB2 HAMP UBE2D1 HMOX1

Column: v1.xml-Table_2-Alternate_symbol
Genes (7): HMOX2 ACO1 SLC40A1 UBE2D1 HJV CYBRD1 HMOX1
